Source: Rummagene, which extracts columns of genes from supplementary tables. Genes are given as human symbols even where the study used another organism, and not in the table's order.

Genes (9): C4A, C6, C12orf57, C9, C2, C3, CYRIB, C5, C7
Column: animals-13-03384.nxml--Subject
Caption: This study involved 17 adult geckos from 2 different species (**Table 1**)  Individual profilesC1C2C3C4C5C6C7C8C9C10L1L2L3L4L5L6L7

Paper: PMC10649715
